Paper: PMC9544132
Gene lists read by software from the paper's tables and supplementary files (Rummagene). Names were converted to human gene symbols, whatever the organism studied; row order is not kept.

Column: MDS-37-1673-s001.docx-0-ID
Caption: details on the dopaminergic medication for each subject are presented in Supporting Information Table **S1**  Table S1 The details on the dopaminergic medication for each subject with Parkinson's disease  Click here for additional data file
Genes (10): C12orf57, C2, C3, C4A, C5, C6, C7, C9, PLAC8, SUPT20H
